Source: Rummagene, which extracts columns of genes from supplementary tables. Genes are given as human symbols even where the study used another organism, and not in the table's order.

Genes (9): KIT OCA2 PMEL TYRP1 TRPM1 TYR SLC45A2 GJB1 SOX10
Column: etm-18-02-1155.nxml--Gene_name
Caption: of these TFs, namely RUNX3 and SOX10, had potential targets among the other DEGs (**Table IV**)  Differentially expressed genes targeted by differential expression of genes encoding transcription factors (RUNX3 and sex-determining region Y box 10)RUNX3CELF2KCNAB2EPDR1CFAP61CCDC80MYEF2FN1PLP1NPAS1TRPM1GYPCUCHL1PTPRMKRTAP6-1TMPRSS6VEPH1RANBP17HMSD

Genes (19): NPAS1 KCNAB2 GYPC FN1 KRTAP6-1 MYEF2 RANBP17 CELF2 PLP1 UCHL1 VEPH1 CFAP61 CCDC80 EPDR1 HMSD TMPRSS6 PTPRM RUNX3 TRPM1
Column: etm-18-02-1155.nxml--Gene_ID; etm-18-02-1155.nxml--Gene

Paper: PMC6601371
